Source: Rummagene, which extracts columns of genes from supplementary tables. Genes are given as human symbols even where the study used another organism, and not in the table's order.

Genes (10): ADRA2A COMT DRD1 DRD4 HTR1B MAOA NET1 NR3C1 SLC6A3 SLC6A4
Column: fgene-15-1405453.nxml-TABLE_1-Risk_Genes

Paper: PMC11333229
